Source: Rummagene, which extracts columns of genes from supplementary tables. Genes are given as human symbols even where the study used another organism, and not in the table's order.

Genes (6): PHB1, IRS1, RPL19, PPIA, INSR, LEPR
Column: 13293_2023_506_MOESM2_ESM.docx-0-Target
Caption: Additional file 2: Table S1. List of primers used for the experimental validation. Table S2. Human sample information. Table S3. Mouse sample information. Table S4. Selection of candidate sex-specific HKGs in gene expression analysis. Fig. S1. Summary of the number of female and male samples found in each Hsa study. Fig. S2. Summary of the number of female and male samples found in each Hsa study. Fig. S3. Variability levels for classic HKGs evaluated in Hsa females. Fig. S4. Variability levels for classic HKGs evaluated in Hsa males. Fig. S5. Variability levels for classic HKGs evaluated in all Mmu samples. Fig. S6. Candidate HKG analysis in mouse adipose tissue, using wt and irs2-/- KO male and female samples

Genes (6): NDUFB11, ANXA2, RARA, DNASE2, DDX39B, PLIN4
Column: 13293_2023_506_MOESM2_ESM.docx-3-Gene

Genes (6): UBB, RPS18, RPS8, PPIA, UBC, RPL19
Column: 13293_2023_Article_506.nxml--Gene
Caption: expression (TPM < 20) in the GTEx database. These steps provided a list of 5,**3**  Candidate suHKGs for gene expression analysisPPIARPL19RPS8RPS18UBBUBC

Paper: PMC10114345
